Gene lists read by software from the paper's tables and supplementary files (Rummagene). Names were converted to human gene symbols, whatever the organism studied; row order is not kept.

Genes (7): CEL HNF1B KCNJ11 PDX1 HNF1A GCK HNF4A
Column: fendo-12-622940.nxml--Type; fendo-12-622940.nxml--Gene_Name
Caption: hPSC models for several MODY types were established in the past decade ( **Table 1**)  MODY models in hPSCsHNF4AGCKHNF1APDX1HNF1BCELKCNJ11

Paper: PMC7937923
